Gene lists read by software from the paper's tables and supplementary files (Rummagene). Names were converted to human gene symbols, whatever the organism studied; row order is not kept.

Genes (5): CD8A, CD4, CD68, CD44, GFAP
Column: 41598_2024_67916_MOESM1_ESM.docx-1-Primary_Antibodies

Paper: PMC11266505
